Source: Rummagene, which extracts columns of genes from supplementary tables. Genes are given as human symbols even where the study used another organism, and not in the table's order.

Genes (8): ACKR2, CENPX, DIO2, DIO3, F2, MAB21L3, QPCT, UBA7
Column: Data_Sheet_1.docx-0-Abbreviation; fpubh-10-1034119.nxml--Unnamed_1
Caption: weight = −0.08. There was no edge between F (fantasy) and symptoms of depression. **Supplementary Figure 1**  Click here for additional data file

Paper: PMC9813512
